Paper: PMC11735403 (part 3 of 5)
Gene lists read by software from the paper's tables and supplementary files (Rummagene). Names were converted to human gene symbols, whatever the organism studied; row order is not kept.

Column: 41588_2024_2014_MOESM3_ESM.xlsx-10_WNT_GISTIC_del-1p36_33
Genes (439): AADACL3 AADACL4 ACAP3 ACOT7 ACTL8 ACTRT2 ADGRB2 AGMAT AGRN AGTRAP AHDC1 AJAP1 AK2 AKR7A2 AKR7A3 AKR7L ALDH4A1 ALPL ANGPTL7 ANKRD65 ARHGEF10L ARHGEF16 ARHGEF19 ARID1A ASAP3 ATAD3A ATAD3B ATAD3C ATP13A2 ATP5IF1 AUNIP AURKAIP1 B3GALT6 BSDC1 C1QA C1QB C1QC C1QTNF12 C1orf159 C1orf174 CA6 CALML6 CAMK2N1 CAMTA1 CAPZB CASP9 CASZ1 CATSPER4 CCDC27 CCDC28B CCNL2 CD164L2 CD52 CDA CDC42 CDK11A CDK11B CELA2A CELA2B CELA3A CELA3B CENPS-CORT CEP104 CEP85 CFAP107 CFAP74 CHD5 CIROZ CLCN6 CLCNKA CLCNKB CLIC4 CLSTN1 CNKSR1 CNR2 COL16A1 CORT CPLANE2 CPTP CROCC CRYBG2 CTNNBIP1 CTRC DCDC2B DDI2 DDOST DFFA DFFB DHDDS DHRS3 DISP3 DNAJC11 DNAJC16 DNAJC8 DRAXIN DVL1 E2F2 ECE1 EFHD2 EIF3I EIF4G3 ELOA EMC1 ENO1 EPB41 EPHA2 EPHA8 EPHB2 ERRFI1 ESPN EXOSC10 EXTL1 EYA3 FAAP20 FABP3 FAM110D FAM131C FAM167B FAM43B FAM76A FBLIM1 FBXO2 FBXO42 FBXO44 FBXO6 FCN3 FGR FHAD1 FNDC10 FNDC5 FUCA1 GABRD GALE GMEB1 GNB1 GPATCH3 GPN2 GPR153 GPR157 GPR3 GRHL3 H6PD HCRTR1 HDAC1 HES2 HES3 HES4 HES5 HMGCL HMGN2 HNRNPCL1 HNRNPR HP1BP3 HPCA HSPB7 HSPG2 HTR1D HTR6 ICMT ID3 IFFO2 IFI6 IFNLR1 IGSF21 IL22RA1 INTS11 IQCC ISG15 KAZN KCNAB2 KDF1 KDM1A KHDRBS1 KIAA2013 KIF17 KIF1B KLHDC7A KLHL17 KLHL21 KPNA6 LAPTM5 LCK LDLRAD2 LDLRAP1 LIN28A LRRC38 LRRC47 LUZP1 LYPLA2 LZIC MACO1 MAD2L2 MAN1C1 MAP3K6 MARCKSL1 MASP2 MATN1 MECR MED18 MEGF6 MFAP2 MFN2 MIB2 MICOS10 MICOS10-NBL1 MIIP MMEL1 MMP23B MORN1 MRPL20 MRTO4 MTFR1L MTHFR MTOR MUL1 MXRA8 MYOM3 NADK NBL1 NBPF1 NBPF3 NCMAP NECAP2 NHSL3 NIPAL3 NKAIN1 NMNAT1 NOC2L NOL9 NPHP4 NPPA NPPB NR0B2 NUDC OPRD1 OR4F16 OR4F29 OR4F3 OR4F5 OTUD3 PADI1 PADI2 PADI3 PADI4 PADI6 PAFAH2 PANK4 PAQR7 PARK7 PAX7 PDIK1L PDPN PEF1 PER3 PERM1 PEX10 PEX14 PGD PHACTR4 PHF13 PIGV PIK3CD PINK1 PITHD1 PLA2G2A PLA2G2C PLA2G2D PLA2G2E PLA2G2F PLA2G5 PLCH2 PLEKHG5 PLEKHM2 PLEKHN1 PLOD1 PNRC2 PPP1R8 PRAMEF1 PRAMEF10 PRAMEF11 PRAMEF12 PRAMEF13 PRAMEF14 PRAMEF15 PRAMEF17 PRAMEF18 PRAMEF19 PRAMEF2 PRAMEF20 PRAMEF22 PRAMEF4 PRAMEF5 PRAMEF6 PRAMEF7 PRAMEF8 PRAMEF9 PRDM16 PRDM2 PRKCZ PRXL2B PTAFR PTP4A2 PTPRU PUM1 PUSL1 RAB42 RAP1GAP RBBP4 RBP7 RCAN3 RCC1 RCC2 RER1 RERE RHCE RHD RNF186 RNF19B RNF207 RNF223 RPA2 RPL11 RPL22 RPS6KA1 RSRP1 RUNX3 S100PBP SAMD11 SCNN1D SDC3 SDF4 SDHB SELENON SERINC2 SESN2 SFN SH2D5 SH3BGRL3 SKI SLC25A33 SLC25A34 SLC2A5 SLC2A7 SLC30A2 SLC35E2B SLC45A1 SLC66A1 SLC9A1 SMPDL3B SNRNP40 SPATA21 SPEN SPOCD1 SPSB1 SRARP SRM SRRM1 SRSF10 SRSF4 SSU72 STMN1 STPG1 STX12 SYF2 SYNC SYTL1 SZRD1 TAF12 TARDBP TAS1R1 TAS1R2 TAS1R3 TCEA3 TENT5B THAP3 THEMIS2 TINAGL1 TMCO4 TMEM200B TMEM201 TMEM222 TMEM234 TMEM240 TMEM278 TMEM39B TMEM50A TMEM51 TMEM52 TMEM54 TMEM82 TNFRSF14 TNFRSF18 TNFRSF1B TNFRSF25 TNFRSF4 TNFRSF8 TNFRSF9 TP73 TPRG1L TRIM62 TRIM63 TRNAU1AP TRNP1 TSLIG1 TSSK3 TTC34 TTLL10 TXLNA UBE2J2 UBE4B UBIAD1 UBR4 UBXN10 UBXN11 UQCRHL USP48 UTS2 VAMP3 VPS13D VWA1 VWA5B1 WASF2 WDTC1 WNT4 WRAP73 XKR8 YARS1 YTHDF2 ZBTB17 ZBTB40 ZBTB48 ZBTB8A ZBTB8B ZCCHC17 ZDHHC18 ZNF362 ZNF436 ZNF593 ZNF683

Column: 41588_2024_2014_MOESM3_ESM.xlsx-10_WNT_GISTIC_del-11p15_5
Genes (1227): AAMDC AASDHPPT ABCC8 ABCG4 ABTB2 ACAD8 ACAT1 ACCS ACCSL ACER3 ACP2 ACRV1 ACTN3 ACY3 ADAMTS15 ADAMTS8 ADM AGBL2 AHNAK AIP AKIP1 ALDH3B1 ALDH3B2 ALG8 ALG9 ALKBH3 ALKBH8 ALX4 AMBRA1 AMOTL1 AMPD3 ANAPC15 ANGPTL5 ANKK1 ANKRD13D ANKRD42 ANKRD49 ANO1 ANO3 ANO5 ANO9 AP2A2 APBB1 API5 APIP APLNR APLP2 APOA1 APOA4 APOA5 APOC3 AQP11 ARAP1 ARCN1 ARFGAP2 ARFIP2 ARHGAP1 ARHGAP20 ARHGAP32 ARHGAP42 ARHGEF12 ARHGEF17 ARL14EP ARL2 ARRB1 ART1 ART5 ASCL2 ASCL3 ASRGL1 ATG13 ATG16L2 ATG2A ATL3 ATM ATP5MG B3GAT3 B3GNT6 B4GALNT4 BACE1 BAD BANF1 BARX2 BATF2 BBOX1 BBS1 BCL9L BCO2 BDNF BEST1 BET1L BIRC2 BIRC3 BKGD BLID BMAL1 BRMS1 BRSK2 BSCL2 BSX BTBD10 BTBD18 BTG4 BUD13 C11orf16 C11orf21 C11orf24 C11orf42 C11orf52 C11orf58 C11orf65 C11orf68 C11orf71 C11orf86 C11orf87 C11orf91 C11orf96 C1QTNF4 C1QTNF5 C2CD2L C2CD3 CABP2 CABP4 CADM1 CALCA CALCB CAPN1 CAPN5 CAPRIN1 CARD16 CARD18 CARNS1 CARS1 CASP1 CASP12 CASP4 CASP5 CAT CATSPER1 CATSPERZ CAVIN3 CBL CCDC15 CCDC34 CCDC73 CCDC81 CCDC82 CCDC83 CCDC85B CCDC86 CCDC87 CCDC88B CCDC89 CCDC90B CCKBR CCND1 CCS CD151 CD248 CD3D CD3E CD3G CD44 CD5 CD59 CD6 CD81 CD82 CDC42BPG CDC42EP2 CDCA5 CDHR5 CDK2AP2 CDKN1C CDON CELF1 CENATAC CEND1 CEP126 CEP164 CEP295 CEP57 CFAP300 CFAP68 CFL1 CHEK1 CHID1 CHKA CHORDC1 CHRDL2 CHRM1 CHRM4 CHRNA10 CHST1 CIMAP1A CKAP5 CLCF1 CLDN25 CLMP CLNS1A CLP1 CLPB CNGA4 CNIH2 CNOT12 CNTF CNTN5 COA4 COMMD9 COPB1 CORO1B COX8A CPSF7 CPT1A CRACR2B CREB3L1 CREBZF CRTAM CRY2 CRYAB CSKMT CSNK2A3 CSRP3 CST6 CSTF3 CSTPP1 CTNND1 CTR9 CTSC CTSD CTSF CTSW CTTN CUL5 CWC15 CWF19L2 CXCR5 CYB561A3 CYB5R2 CYP2R1 DAGLA DBX1 DCDC1 DCHS1 DCPS DCUN1D5 DDB1 DDB2 DDI1 DDIAS DDX10 DDX25 DDX6 DEAF1 DEFB108B DENND2B DENND5A DEPDC7 DEUP1 DGAT2 DGKZ DHCR7 DIXDC1 DKK3 DLAT DLG2 DNAJB13 DNAJC24 DNAJC4 DNHD1 DPAGT1 DPF2 DPP3 DRAP1 DRC12 DRD2 DRD4 DSCAML1 DTX4 DUSP8 DYNC2H1 E2F8 EED EEF1G EFEMP2 EHBP1L1 EHD1 EHF EI24 EIF1AD EIF3F EIF3M EIF4G2 ELF5 ELMOD1 ELP4 EML3 EMSY ENDOD1 EPS8L2 ESAM ESRRA ETS1 EXPH5 EXT2 F2 FADD FADS1 FADS2 FADS3 FAM111A FAM111B FAM168A FAM180B FAM181B FAM76B FAM89B FANCF FAR1 FAT3 FAU FBXO3 FCHSD2 FDX1 FDXACB1 FEN1 FERMT3 FEZ1 FGF19 FGF3 FGF4 FHIP1B FIBIN FIBP FJX1 FKBP2 FLI1 FLRT1 FNBP4 FOLH1 FOLR1 FOLR2 FOLR3 FOSL1 FOXR1 FOXRED1 FREY1 FRMD8 FSHB FTH1 FUT4 FXYD2 FXYD6 FXYD6-FXYD2 FYRD1 FZD4 GAB2 GAL GAL3ST3 GALNT18 GANAB GAS2 GATD1 GDPD4 GDPD5 GLYAT GLYATL1 GLYATL2 GNG3 GPHA2 GPR137 GPR152 GPR83 GRAMD1B GRIA4 GRIK4 GRK2 GRM5 GSTP1 GTF2H1 GUCY1A2 H2AX HARBI1 HBB HBD HBE1 HBG1 HBG2 HEPACAM HEPHL1 HEPN1 HIKESHI HINFP HIPK3 HMBS HNRNPUL2 HOATZ HPS5 HPX HRAS HSD17B12 HSPA8 HSPB2 HTATIP2 HTR3A HTR3B HYLS1 HYOU1 IFITM1 IFITM10 IFITM2 IFITM3 IFITM5 IFT46 IFTAP IGF2 IGHMBP2 IGSF22 IGSF9B IL10RA IL18 IL18BP ILK IMMP1L INCENP INPPL1 INS INS-IGF2 INSC INTS4 INTS5 IPO7 IRAG1 IRF7 IZUMO1R JAM3 JAML JHY JRKL KAT5 KBTBD3 KBTBD4 KCNA4 KCNC1 KCNE3 KCNJ1 KCNJ11 KCNJ5 KCNK4 KCNK7 KCNQ1 KCTD14 KCTD21 KDM2A KDM4D KDM4E KIAA1549L KIF18A KIRREL3 KLC2 KLHL35 KMT2A KMT5B KRTAP5-1 KRTAP5-10 KRTAP5-11 KRTAP5-2 KRTAP5-3 KRTAP5-4 KRTAP5-5 KRTAP5-6 KRTAP5-7 KRTAP5-8 KRTAP5-9 LAMTOR1 LARGE2 LAYN LDHA LDHAL6A LDHC LDLRAD3 LGALS12 LGR4 LIN7C LIPT2 LMNTD2 LMO1 LMO2 LPXN LRFN4 LRP4 LRP5 LRRC10B LRRC32 LRRC4C LRRC55 LRRC56 LRRN4CL LRTOMT LSP1 LTBP3 LTO1 LUZP2 LYVE1 MACROD1 MADD MAJIN MAML2 MAP3K11 MAP4K2 MAP6 MAPK8IP1 MARK2 MCAM MDK ME3 MED17 MED19 MEN1 METTL15 MFRP MICAL2 MMP1 MMP10 MMP12 MMP13 MMP20 MMP26 MMP27 MMP3 MMP7 MMP8 MOB2 MOGAT2 MPEG1 MPPED2 MPZL2 MPZL3 MRE11 MRGPRD MRGPRE MRGPRF MRGPRG MRGPRX1 MRGPRX2 MRGPRX3 MRGPRX4 MRPL11 MRPL16 MRPL17 MRPL21 MRPL23 MRPL48 MRPL49 MS4A1 MS4A10 MS4A12 MS4A13 MS4A14 MS4A15 MS4A2 MS4A3 MS4A4A MS4A5 MS4A6A MS4A6E MS4A7 MS4A8 MSANTD2 MSANTD4 MTA2 MTCH2 MTMR2 MTNR1B MUC15 MUC2 MUC5B MUC6 MUS81 MYBPC3 MYEOV MYO7A MYOD1 MYRF NAA40 NAALAD2 NAALADL1 NADSYN1 NAP1L4 NARS2 NAT10 NAV2 NCAM1 NCAPD3 NCR3LG1 NDUFC2 NDUFC2-KCTD14 NDUFS3 NDUFS8 NDUFV1 NECTIN1 NELL1 NEU3 NFRKB NHERF4 NKAPD1 NLRP10 NLRP14 NLRP6 NLRX1 NNMT NOX4 NPAS4 NPAT NR1H3 NRGN NRIP3 NRXN2 NTM NUCB2 NUDT22 NUDT8 NUMA1 NUP160 NUP98 NXF1 NXPE1 NXPE2 NXPE4 OAF OLFML1 OMP OOSP2 OPCML OR10A2 OR10A3 OR10A4 OR10A5 OR10A6 OR10AG1 OR10G4 OR10G7 OR10G8 OR10G9 OR10Q1 OR10S1 OR10V1 OR10W1 OR1S1 OR1S2 OR2AG1 OR2AG2 OR2AT4 OR2D2 OR2D3 OR4A15 OR4A16 OR4A47 OR4A5 OR4B1 OR4C11 OR4C12 OR4C13 OR4C15 OR4C16 OR4C3 OR4C45 OR4C46 OR4C6 OR4D10 OR4D11 OR4D5 OR4D6 OR4D9 OR4P4 OR4S1 OR4S2 OR4X1 OR4X2 OR51A2 OR51A4 OR51A7 OR51B2 OR51B4 OR51B5 OR51B6 OR51D1 OR51E1 OR51E2 OR51F1 OR51F2 OR51G1 OR51G2 OR51I1 OR51I2 OR51L1 OR51M1 OR51Q1 OR51S1 OR51T1 OR51V1 OR52A1 OR52A5 OR52B2 OR52B4 OR52B6 OR52D1 OR52E2 OR52E4 OR52E6 OR52E8 OR52H1 OR52I1 OR52I2 OR52J3 OR52K1 OR52K2 OR52L1 OR52M1 OR52N1 OR52N2 OR52N4 OR52N5 OR52R1 OR52W1 OR56A1 OR56A3 OR56A4 OR56A5 OR56B1 OR56B4 OR5A1 OR5A2 OR5AK2 OR5AN1 OR5AP2 OR5AR1 OR5AS1 OR5B12 OR5B17 OR5B2 OR5B21 OR5B3 OR5D13 OR5D14 OR5D16 OR5D18 OR5F1 OR5I1 OR5J2 OR5L1 OR5L2 OR5M1 OR5M10 OR5M11 OR5M3 OR5M8 OR5M9 OR5P2 OR5P3 OR5T1 OR5T2 OR5T3 OR5W2 OR6A2 OR6M1 OR6Q1 OR6T1 OR6X1 OR8A1 OR8B12 OR8B2 OR8B3 OR8B4 OR8B8 OR8D1 OR8D2 OR8D4 OR8G1 OR8G5 OR8H1 OR8H2 OR8H3 OR8I2 OR8J1 OR8J3 OR8K1 OR8K3 OR8K5 OR8U1 OR8U3 OR8U8 OR9G1 OR9G4 OR9G9 OR9I1 OR9Q1 OR9Q2 OSBP OSBPL5 OTUB1 OVCH2 OVOL1 P2RX3 P2RY2 P2RY6 P4HA3 PAAF1 PACS1 PACSIN3 PAFAH1B2 PAK1 PAMR1 PANX1 PANX3 PARVA PATE1 PATE2 PATE3 PATE4 PATL1 PAX6 PC PCF11 PCNX3 PCSK7 PDE2A PDE3B PDGFD PDHX PELI3 PEX16 PGA3 PGA4 PGA5 PGAP2 PGGHG PGM2L1 PGR PHF21A PHLDA2 PHLDB1 PHOX2A PHRF1 PICALM PIDD1 PIH1D2 PIK3C2A PITPNM1 PIWIL4 PKNOX2 PKP3 PLAAT2 PLAAT3 PLAAT4 PLAAT5 PLCB3 PLEKHA7 PLEKHB1 PLET1 PNPLA2 POGLUT3 POLA2 POLD3 POLD4 POLR2G POLR2L POU2AF1 POU2AF2 POU2AF3 POU2F3 PPFIA1 PPFIBP2 PPME1 PPP1CA PPP1R14B PPP2R1B PPP2R5B PPP6R3 PRCP PRDM10 PRDM11 PRDX5 PRG2 PRG3 PRMT3 PRPF19 PRR5L PRRG4 PRSS23 PSMA1 PSMC3 PSMD13 PTDSS2 PTGDR2 PTH PTPMT1 PTPN5 PTPRCAP PTPRJ PTS PUS3 PYGM QSER1 RAB1B RAB30 RAB38 RAB39A RAB3IL1 RAB6A RAD9A RAG1 RAG2 RAPSN RASGRP2 RASSF10 RASSF7 RBM14 RBM14-RBM4 RBM4 RBM4B RBM7 RBMXL2 RCE1 RCN1 RCOR2 RDX RELA RELT REXO2 RHOD RHOG RIC3 RIC8A RIN1 RNASEH2C RNF121 RNF141 RNF169 RNF214 RNF26 RNH1 ROBO3 ROBO4 ROM1 RPL27A RPLP2 RPS13 RPS25 RPS3 RPS6KA4 RPS6KB2 RPUSD4 RRAS2 RRM1 RRP8 RSF1 RTN3 RTN4RL2 SAA1 SAA2 SAA2-SAA4 SAA4 SAAL1 SAC3D1 SART1 SAXO4 SBF2 SC5D SCGB1A1 SCGB1C1 SCGB1D1 SCGB1D2 SCGB1D4 SCGB2A1 SCGB2A2 SCN2B SCN3B SCN4B SCT SCUBE2 SCYL1 SDHAF2 SDHD SELENOH SERGEF SERPING1 SERPINH1 SESN3 SF1 SF3B2 SHANK2 SIAE SIDT2 SIGIRR SIK2 SIK3 SIPA1 SIRAL1 SIRT3 SLC15A3 SLC17A6 SLC1A2 SLC22A10 SLC22A11 SLC22A12 SLC22A24 SLC22A25 SLC22A6 SLC22A8 SLC22A9 SLC25A22 SLC25A45 SLC29A2 SLC35C1 SLC35F2 SLC36A4 SLC37A2 SLC37A4 SLC39A13 SLC3A2 SLC43A1 SLC43A3 SLC5A12 SLC67A1 SLC6A5 SLCO2B1 SLN SMCO4 SMPD1 SMTNL1 SNX15 SNX19 SNX32 SORL1 SOX6 SPA17 SPATA19 SPCS2 SPDYC SPI1 SPINDOC SPON1 SPTBN2 SPTY2D1 SRPRA SRSF8 SSH3 SSRP1 ST14 ST3GAL4 STARD10 STIM1 STIP1 STK33 STT3A STX3 STX5 SVIP SWAP70 SYT12 SYT13 SYT7 SYT8 SYT9 SYTL2 SYVN1 TAF10 TAF1D TAF6L TAGLN TALDO1 TBC1D10C TBCEL TBX10 TCIRG1 TCN1 TCP11L1 TEAD1 TECTA TENM4 TESMIN TEX12 TH THAP12 THRSP THY1 THYN1 TIGD3 TIMM10 TIMM10B TIMM8B TIRAP TKFC TLCD5 TM7SF2 TMEM109 TMEM123 TMEM126A TMEM126B TMEM132A TMEM134 TMEM135 TMEM138 TMEM151A TMEM179B TMEM216 TMEM218 TMEM223 TMEM225 TMEM25 TMEM258 TMEM41B TMEM45B TMEM80 TMEM86A TMEM9B TMPRSS13 TMPRSS4 TMPRSS5 TMX2 TNNI2 TNNT3 TOLLIP TOP6BL TP53AIP1 TP53I11 TPCN2 TPH1 TPP1 TRAF6 TRAPPC4 TREH TRIM21 TRIM22 TRIM29 TRIM3 TRIM34 TRIM44 TRIM48 TRIM49 TRIM49D2 TRIM5 TRIM51 TRIM6 TRIM6-TRIM34 TRIM64 TRIM64B TRIM64C TRIM66 TRIM68 TRIM77 TRMT112 TRPC6 TRPM5 TRPT1 TSG101 TSGA10IP TSKU TSPAN18 TSPAN32 TSPAN4 TSSC4 TTC12 TTC17 TTC36 TTC9C TUB TUT1 TYR UBASH3B UBE2L6 UBE4A UBQLN3 UBQLNL UBTFL1 UBXN1 UCP2 UCP3 UEVLD UNC93B1 UPK2 UQCC3 USH1C USP2 USP28 USP35 USP47 UVRAG VEGFB VPS11 VPS26B VPS37C VSIG2 VSTM5 VWA5A VWCE WDR74 WEE1 WNT11 WT1 XRRA1 YAP1 YIF1A YPEL4 ZBED5 ZBTB16 ZBTB3 ZBTB44 ZC3H12C ZDHHC13 ZDHHC24 ZDHHC5 ZFP91 ZFPL1 ZFTA ZNF143 ZNF195 ZNF202 ZNF214 ZNF215 ZNF408 ZNHIT2 ZNRD2 ZP1 ZPR1 ZW10

Column: 41588_2024_2014_MOESM3_ESM.xlsx-10_WNT_GISTIC_del-7q22_3
Genes (5): ATXN7L1 EFCAB10 PUS7 RINT1 SRPK2

Column: 41588_2024_2014_MOESM3_ESM.xlsx-10_WNT_GISTIC_del-12q13_12
Genes (62): ADCY6 AQP2 AQP5 AQP6 ARF3 ASIC1 ATF1 BCDIN3D BIN2 C1QL4 CACNB3 CCNT1 CELA1 CERS5 COX14 CSRNP2 DAZAP2 DDN DDX23 DHH DIP2B DNAJC22 DRC2 FAIM2 FAM186A FAM186B FKBP11 FMNL3 GALNT6 GPD1 HIGD1C KANSL2 KCNH3 LALBA LARP4 LETMD1 LIMA1 LMBR1L MCRS1 NCKAP5L POU6F1 PRKAG1 PRPF40B PRPH RACGAP1 RHEBL1 RND1 SLC11A2 SLC4A8 SMAGP SMARCD1 SPATS2 TFCP2 TMBIM6 TMPRSS12 TMT1A TROAP TUBA1A TUBA1B TUBA1C WNT1 WNT10B

Column: 41588_2024_2014_MOESM3_ESM.xlsx-10_WNT_GISTIC_del-7q11_23
Genes (62): ABHD11 BAZ1B BCL7B BUD23 CALN1 CASTOR2 CCDC146 CCL24 CCL26 CLDN3 CLDN4 CLIP2 DNAJC30 DTX2 EIF4H ELN FGL2 FKBP6 FZD9 GALNT17 GSAP GTF2I GTF2IRD1 GTF2IRD2 GTF2IRD2B HIP1 HSPB1 LAT2 LIMK1 MDH2 METTL27 MLXIPL NCF1 NSUN5 PHTF2 POM121 POM121C POMZP3 POR PTPN12 RCC1L RFC2 RHBDD2 RSBN1L SPDYE5 SPDYE8 SRRM3 SSC4D STX1A STYXL1 TBL2 TMEM120A TMEM270 TMEM60 TRIM50 TRIM73 TRIM74 TYW1B UPK3B VPS37D YWHAG ZP3

Column: 41588_2024_2014_MOESM3_ESM.xlsx-10_WNT_GISTIC_del-2q33_2
Genes (14): ABI2 BMPR2 CARF CD28 CTLA4 CYP20A1 FAM117B FZD7 ICA1L NBEAL1 NOP58 RAPH1 SUMO1 WDR12

Column: 41588_2024_2014_MOESM3_ESM.xlsx-10_WNT_GISTIC_del-4p16_1
Genes (659): AADAT AASDH ABCE1 ABCG2 ABHD18 ABLIM2 ABRAXAS1 ACOX3 ADAD1 ADAM29 ADAMTS3 ADD1 ADGRA3 ADGRL3 ADH1A ADH1B ADH1C ADH4 ADH5 ADH6 ADH7 ADRA2C AFAP1 AFF1 AFG2A AFM AFP AIMP1 ALB ALPK1 AMBN AMTN ANAPC10 ANAPC4 ANK2 ANKRD17 ANKRD50 ANTXR2 ANXA10 ANXA3 ANXA5 AP1AR APBB2 ARAP2 AREG ARFIP1 ARHGAP10 ARHGAP24 ARHGEF38 ARL9 ARLN ARSJ ART3 ASIC5 ASPNAT ATOH1 ATP10D ATP5ME ATP8A1 BANK1 BBS12 BBS7 BDH2 BEND4 BLOC1S4 BLTP1 BMP2K BMP3 BMPR1B BOD1L1 BST1 BTC C1QTNF7 C4orf17 C4orf33 C4orf36 C4orf46 C4orf51 CABS1 CAMK2D CASP6 CBR4 CC2D2A CCDC149 CCDC158 CCKAR CCNA2 CCNG2 CCNI CCSER1 CD38 CDKL2 CDS1 CENPC CENPE CEP135 CEP44 CFAP184 CFAP299 CFI CHIC2 CHRNA9 CISD2 CLCN3 CLGN CLNK CLOCK CLRN2 CNGA1 CNOT6L COL25A1 COMMD8 COPS4 COQ2 CORIN COX18 COX7B2 CPE CPEB2 CPLX1 CPZ CRACD CRMP1 CSN1S1 CSN2 CSN3 CTBP1 CTSO CWH43 CXCL1 CXCL10 CXCL11 CXCL13 CXCL2 CXCL3 CXCL5 CXCL6 CXCL8 CXCL9 CXXC4 CYP2U1 CYTL1 DAPP1 DCAF16 DCAF4L1 DCHS2 DCK DCLK2 DCUN1D4 DDIT4L DDX60 DDX60L DEFB131A DGKQ DHX15 DKK2 DMP1 DNAJB14 DOK7 DRD5 DSPP DTHD1 EDNRA EGF EIF4E ELF2 ELMOD2 ELOVL6 EMCN ENAM ENOPH1 ENPEP EPGN EPHA5 EREG ERVMER34-1 ETFDH ETNPPL EVC EVC2 EXOC1 EXOSC9 FABP2 FAM114A1 FAM13A FAM184B FAM193A FAM241A FAM47E FAM47E-STBD1 FAM53A FAT4 FBXL5 FBXO8 FBXW7 FDCSP FGA FGB FGF2 FGF5 FGFBP1 FGFBP2 FGFR3 FGFRL1 FGG FHDC1 FHIP1A FIP1L1 FNIP2 FRAS1 FREM3 FRYL FSTL5 G3BP2 GAB1 GABRA2 GABRA4 GABRB1 GABRG1 GAK GALNT7 GALNTL6 GAR1 GASK1B GATB GBA3 GC GK2 GK3 GLRA3 GLRB GNPDA2 GNRHR GPM6A GPR78 GPRIN3 GRIA2 GRID2 GRK4 GRPEL1 GRSF1 GRXCR1 GSTCD GSX2 GUCY1A1 GUCY1B1 GUF1 GYPA GYPB GYPE H2AZ1 HADH HAND2 HAUS3 HELQ HERC3 HERC5 HERC6 HGFAC HHIP HMGB2 HMX1 HNRNPD HNRNPDL HOPX HPF1 HPGD HPGDS HPSE HS3ST1 HSD17B11 HSD17B13 HSPA4L HTN1 HTN3 HTRA3 HTT IBSP IDUA IGFBP7 IL15 IL2 IL21 INPP4B INTS12 INTU JADE1 JAKMIP1 JCHAIN KCNIP4 KCTD8 KDR KIAA0232 KIT KLB KLF3 KLHL2 KLHL5 KLHL8 LAMTOR3 LAP3 LARP1B LARP7 LCORL LDB2 LEF1 LETM1 LGI2 LIAS LIMCH1 LIN54 LNX1 LRAT LRBA LRIT3 LRPAP1 LRRC66 LSM6 LYAR MAB21L2 MAD2L1 MAEA MAML3 MAN2B2 MANBA MAP9 MAPK10 MCUB MED28 MEPE METAP1 METTL14 MFAP3L MFSD8 MGARP MGST2 MMAA MMRN1 MND1 MOB1B MRFAP1 MRFAP1L1 MRPL1 MRPS18C MSANTD1 MSMO1 MSX1 MTHFD2L MTTP MUC7 MXD4 MYL5 MYOZ2 N4BP2 NAA11 NAA15 NAAA NAF1 NAP1L5 NCAPG NDNF NDST3 NDST4 NDUFC1 NEK1 NELFA NEUROG2 NFKB1 NFXL1 NICOL1 NIPAL1 NKX3-2 NKX6-1 NMU NOA1 NOAZFP NOCT NOP14 NPFFR2 NPNT NPY1R NPY2R NPY5R NR3C2 NSD2 NSG1 NSUN7 NUDT6 NUDT9 NUP54 NWD2 OCIAD1 OCIAD2 ODAM ODAPH OPRPN OSTC OTOP1 OTUD4 PABPC4L PACRGL PAICS PALLD PAPSS1 PAQR3 PARM1 PCDH10 PCDH18 PCDH7 PCGF3 PDCL2 PDE5A PDE6B PDGFC PDGFRA PDHA2 PDLIM5 PDS5A PF4 PF4V1 PGCKA1 PGM2 PGRMC2 PHOX2B PI4K2B PIGG PIGY PITX2 PKD2 PLA2G12A PLAC8 PLK4 PLRG1 POLN POLR2B POU4F2 PPA2 PPARGC1A PPAT PPBP PPEF2 PPID PPM1K PPP2R2C PPP3CA PRDM5 PRDM8 PRKG2 PRMT9 PROM1 PRR27 PRSS12 PRSS48 PSAPL1 PTPN13 PTTG2 QDPR QRFPR RAB28 RAB33B RAP1GDS1 RAPGEF2 RASGEF1B RASL11B RASSF6 RBM46 RBM47 RBPJ RCHY1 RELL1 REST RFC1 RGS12 RHOH RNF150 RNF175 RNF212 RNF4 RPL34 RPL9 RPS3A RRH RUFY3 RXFP1 S100P SAP30 SCARB2 SCD5 SCFD2 SCLT1 SCOC SCRG1 SDAD1 SEC24B SEC24D SEC31A SEL1L3 SEPSECS SETD7 SFRP2 SGCB SGMS2 SH3BP2 SH3D19 SH3RF1 SH3TC1 SHISA3 SHROOM3 SLAIN2 SLBP SLC10A4 SLC10A6 SLC10A7 SLC25A31 SLC26A1 SLC2A9 SLC30A9 SLC34A2 SLC39A8 SLC49A3 SLC4A4 SLC75A1 SLC7A11 SLC9B1 SLC9B2 SLIT2 SMAD1 SMARCA5 SMARCAD1 SMIM14 SMIM20 SMIM43 SMR3A SMR3B SNCA SOD3 SORCS2 SOWAHB SPARCL1 SPATA18 SPINK2 SPMIP2 SPOCK3 SPON2 SPP1 SPRY1 SRD5A3 SRP72 STAP1 STATH STBD1 STIM2 STK32B STPG2 STX18 SULT1B1 SULT1E1 SYNPO2 SYT16 TACC3 TACR3 TADA2B TAPT1 TBC1D1 TBC1D14 TBC1D19 TBC1D9 TBCK TDO2 TEC TECRL TET2 THAP6 THAP9 TIFA TIGD2 TIGD4 TKTL2 TLL1 TLR1 TLR10 TLR2 TLR6 TMA16 TMEM128 TMEM129 TMEM131L TMEM144 TMEM150C TMEM154 TMEM156 TMEM165 TMEM175 TMEM184C TMEM192 TMEM33 TMPRSS11A TMPRSS11B TMPRSS11D TMPRSS11E TMPRSS11F TNIP2 TNIP3 TRAM1L1 TRIM2 TRIM60 TRIM61 TRMT10A TRMT44 TRPC3 TSPAN5 TTC29 TXK UBA6 UBE2D3 UBE2K UCHL1 UCP1 UGDH UGT2A1 UGT2A2 UGT2A3 UGT2B10 UGT2B11 UGT2B15 UGT2B17 UGT2B28 UGT2B4 UGT2B7 UGT8 UNC5C USO1 USP17L2 USP17L5 USP38 USP46 USP53 UTP3 UVSSA WDFY3 WDR1 WDR17 WDR19 WFS1 YIPF7 YTHDC1 ZAR1 ZBED11 ZBTB49 ZCCHC4 ZFYVE28 ZGRF1 ZNF141 ZNF518B ZNF595 ZNF718 ZNF721 ZNF732 ZNF827

Column: 41588_2024_2014_MOESM3_ESM.xlsx-10_WNT_GISTIC_del-5q22_2
Genes (22): AP3S1 APC ATG12 CCDC112 CDO1 COMMD10 DCP2 EPB41L4A FEM1C KCNN2 LVRN MCC PGGT1B REEP5 SEMA6A SRP19 TICAM2 TMED7 TMED7-TICAM2 TRIM36 TSSK1B YTHDC2

Column: 41588_2024_2014_MOESM3_ESM.xlsx-10_WNT_GISTIC_del-6q27
Genes (86): ACAT2 AFDN AGPAT4 AKAP12 ARID1B C6orf118 C6orf120 CCDC170 CCR6 CEP43 CLDN20 CNKSR3 DACT2 DCPH1 DLL1 DYNLT1 DYNLT2 ERMARD ESR1 EZR FAM120B FBXO5 FNDC1 FRMD1 GPR31 GTF2H5 IGF2R IPCEF1 IYD KIF25 LPA MAP3K4 MAS1 MPC1 MRPL18 MTHFD1L MTRF1L MYCT1 NOX3 OPRM1 PACRG PDCD2 PDE10A PHF10 PLEKHG1 PLG PNLDC1 PPP1R14C PRKN PRR18 PSMB1 QKI RGS17 RMND1 RNASET2 RPS6KA2 RSPH3 SCAF8 SERAC1 SFT2D1 SLC22A1 SLC22A2 SLC22A3 SMOC2 SNX9 SOD2 SYNE1 SYNJ2 SYTL3 TAGAP TBP TBXT TCP1 TFB1M THBS2 TIAM2 TMEM181 TMEM242 TTLL2 TULP4 UNC93A VIP WDR27 WTAP ZBTB2 ZDHHC14

Column: 41588_2024_2014_MOESM3_ESM.xlsx-10_WNT_GISTIC_del-7q32_2
Genes (36): AHCYL2 ATP6V1F CALU CCDC136 CEP41 COPG2 CPA1 CPA2 CPA4 CPA5 FLNC GARIN1A GARIN1B HILPDA IMPDH1 IRF5 KCP KLF14 KLHDC10 MEST METTL2B MKLN1 NRF1 OPN1SW PODXL PRRT4 RBM28 SMO SSMEM1 STRIP2 TMEM209 TNPO3 TSGA13 TSPAN33 UBE2H ZC3HC1

Column: 41588_2024_2014_MOESM3_ESM.xlsx-10_WNT_GISTIC_del-6q21
Genes (215): AFG1L AK9 AKAP7 AKIRIN2 ALDH8A1 AMD1 ANKRD6 ARG1 ARHGAP18 ARMC2 ASCC3 ASF1A ATG5 BACH2 BCKDHB BEND3 C6orf163 C6orf58 CALHM4 CALHM5 CALHM6 CASP8AP2 CCN2 CCN6 CCNC CD164 CDC40 CDK19 CENPW CEP162 CEP57L1 CEP85L CFAP206 CGA CLVS2 CNR1 COL10A1 COQ3 CTAGE9 CYB5R4 DCBLD1 DDO DOP1A DSE ECHDC1 ELOVL4 ENPP1 ENPP3 EPB41L2 EPHA7 EYA4 FABP7 FAM162B FAM184A FAM229B FAXC FBXL4 FHL5 FIG4 FOXO3 FRK FUT9 FYN GABRR1 GABRR2 GJA1 GJA10 GJB7 GOPC GPR6 GPR63 GPRC6A GRIK2 GTF3C6 HACE1 HBS1L HDAC2 HDDC2 HEY2 HINT3 HS3ST5 HSF2 HTR1E IBTK KIAA0408 KLHL32 KPNA5 L3MBTL3 LAMA2 LAMA4 LCA5 LIN28B LYRM2 MAN1A1 MANEA MAP3K7 MARCKS MCHR2 MCM9 MDN1 ME1 MED23 METTL24 MICAL1 MMS22L MOXD1 MRAP2 MTCL3 MTRES1 MYB NCOA7 NDUFAF4 NKAIN2 NR2E1 NT5DC1 NT5E NUS1 OR2A4 ORC3 OSTM1 PDSS2 PGM3 PKIB PLN PM20D2 PNISR PNRC1 POPDC1 POPDC3 POU3F2 PPIL6 PRDM1 PRDM13 PREP PRSS35 PTPRK QRSL1 RARS2 REV3L RFPL4B RFX6 RIPPLY2 RNF146 RNF217 RNGTT ROS1 RPF2 RPS12 RRAGD RSPH4A RSPO3 RTN4IP1 RWDD1 RWDD2A SAMD3 SCML4 SEC63 SERINC1 SESN1 SGK1 SH3BGRL2 SIM1 SLC16A10 SLC18B1 SLC22A16 SLC2A12 SLC35A1 SLC35F1 SLC60A2 SMIM8 SMPD2 SMPDL3A SNAP91 SNX14 SNX3 SOBP SPACA1 SRSF12 STX7 SYNCRIP TAAR1 TAAR2 TAAR5 TAAR6 TAAR8 TAAR9 TBC1D32 TBPL1 TBX18 TCF21 TENT5A THEMIS TMEM200A TMEM244 TPBG TPD52L1 TRAF3IP2 TRAPPC3L TRDN TRMT11 TSPYL1 TSPYL4 TTK TUBE1 UBE2J1 UBE3D UFL1 USP45 VGLL2 VNN1 VNN2 WASF1 ZBTB24 ZNF292 ZUP1
